Paper: PMC8426356
Source: Rummagene, which extracts columns of genes from supplementary tables. Genes are given as human symbols even where the study used another organism, and not in the table's order.

Column: DataSheet_1.csv--Gene_symbol
Caption: The original contributions presented in the study are included in the article/**Supplementary Material**  The Fisher’s exact test result of the Top 20 mutated driver genes between TTN-MT and TTN-WT tumors in the ICI-cohort  Click here for additional data file
Genes (20): PTPRB, STK11, FAT4, CUX1, KEAP1, PTPRD, ATM, TP53, LRP1B, AKAP9, CDH10, MUC16, NF1, APC, KRAS, SETBP1, EGFR, CTNND2, CTNNA2, CSMD3

Column: DataSheet_4.csv--gene1
Caption: The co-occurrence (or mutually exclusive relation) results between pairs of mutated driver genes in the TCGA-LUAD cohort  Click here for additional data file
Genes (25): ZNF536, ZFHX4, ANK2, MUC16, TTN, SPTA1, COL11A1, MUC17, TP53, NAV3, LRP1B, XIRP2, CSMD1, PCDH15, FLG, KEAP1, RYR3, APOB, FAT3, KRAS, RYR2, CSMD3, USH2A, PCLO, ADAMTS12

Column: DataSheet_4.csv--Event
Caption: The co-occurrence (or mutually exclusive relation) results between pairs of mutated driver genes in the TCGA-LUAD cohort  Click here for additional data file
Genes (24): XIRP2, USH2A, TTN, FLG, APOB, KRAS, RYR2, ADAMTS12, ZFHX4, LRP1B, PCLO, CSMD3, COL11A1, ANK2, MUC17, TP53, FAT3, PCDH15, KEAP1, NAV3, SPTA1, MUC16, CSMD1, RYR3

Column: DataSheet_2.csv--Gene_symbol
Caption: The Fisher’s exact test result of the Top 20 mutated driver genes between TTN-MT and TTN-WT tumors in the TCGA-LUAD cohort  Click here for additional data file
Genes (20): ZNF521, KRAS, MUC16, COL3A1, NF1, STK11, CTNNA2, LRP1B, PTPRD, FAT1, CTNND2, TP53, KEAP1, GRIN2A, SETBP1, CSMD3, EGFR, CDH10, CNTNAP2, FAT4

Column: DataSheet_3.csv--gene1
Caption: The co-occurrence (or mutually exclusive relation) results between pairs of mutated driver genes in the ICI cohort  Click here for additional data file
Genes (25): MUC16, HRNR, OBSCN, TP53, NF1, SALL1, LRP1B, RELN, AHNAK, KEAP1, ZFHX4, PAPPA2, LPA, COL11A1, MUC17, CTNNA2, RYR2, EGFR, KRAS, PCLO, FLG, CSMD3, TTN, ZNF724, DST

Column: DataSheet_3.csv--Event
Caption: The co-occurrence (or mutually exclusive relation) results between pairs of mutated driver genes in the ICI cohort  Click here for additional data file
Genes (24): TP53, DST, OBSCN, RELN, KRAS, PAPPA2, SALL1, FLG, TTN, NF1, CTNNA2, ZFHX4, KEAP1, PCLO, CSMD3, AHNAK, COL11A1, LPA, LRP1B, EGFR, RYR2, HRNR, MUC16, MUC17
